Paper: PMC6936233
Gene lists read by software from the paper's tables and supplementary files (Rummagene). Names were converted to human gene symbols, whatever the organism studied; row order is not kept.

Column: cbm-16-4-771.nxml--Gene
Caption: **Table 1**  qPCR primersILF2E2F1GAPDHGINS4MCM4MCM6SPAG5SPC25MCM2LIG1H2AFXPRIM2KIF22ASF1BAURKBCDKN2CPOLD1TK1RFC3NCAPD2LMNB1MCM5AURKANDUFS6UQCRBCOX7BATP5G1
Genes (27): ASF1B, ATP5MC1, AURKA, AURKB, CDKN2C, COX7B, E2F1, GAPDH, GINS4, H2AX, ILF2, KIF22, LIG1, LMNB1, MCM2, MCM4, MCM5, MCM6, NCAPD2, NDUFS6, POLD1, PRIM2, RFC3, SPAG5, SPC25, TK1, UQCRB
